Source: Rummagene, which extracts columns of genes from supplementary tables. Genes are given as human symbols even where the study used another organism, and not in the table's order.

Genes (18): ACAN, ADAMTSL3, CDK6, DLEU7, DYM, EFEMP1, GDF5, HHIP, HMGA2, IHH, ILRUN, LCORL, PTCH1, SCMH1, SOCS2, SPAG17, ZBTB38, ZNF678
Column: v1.xml-Table_1-Candidate_gene

Paper: PMC2681221
